Paper: PMC8123166
Source: Rummagene, which extracts columns of genes from supplementary tables. Genes are given as human symbols even where the study used another organism, and not in the table's order.

Column: jcm-10-01854.nxml--Gene
Caption: 2DE (Figure 2) and PDQuest analysis software. Proteins were subsequently identified by LC-MS/MS analysis (**Table 2**)  Differentially expressed urinary proteins identified by LC-MS/MS after 2DE analysisS100A8KNG1ALBIGHG2PEBP1ITIH4UMODAMBPLMAN2AZGP1MASP2GSNPTGDSGM2AIGKCIGKV3D-20RPS27AAPOA1SERPINA1TTRPGA3
Genes (18): AMBP, AZGP1, GSN, LMAN2, RPS27A, PTGDS, KNG1, UMOD, S100A8, PGA3, ALB, ITIH4, GM2A, TTR, SERPINA1, MASP2, PEBP1, APOA1
